Paper: PMC10265985 (part 5 of 28)
Gene lists read by software from the paper's tables and supplementary files (Rummagene). Names were converted to human gene symbols, whatever the organism studied; row order is not kept.

Column: pnas.2300052120.sd13.xlsx-Inh-SV2C_I-GeneId
Caption: Dataset S13 (XLSX)  Click here for additional data file
Genes (422): SMAD1, PLPPR5, APP, HSPA8, HSPD1, ICA1, RAI1, RNPC3, MRTFA, WSB1, TRIO, KIF2A, TRAF6, SMYD3, MRTFB, PACS1, VAPA, ENTPD3, IGSF11, CLIP3, NKTR, ATP6V1C1, TRPC1, RAB3IP, DYNC2I1, ZNF83, GABRG3, PEG3, MECP2, RAP1GDS1, SNX3, TUBB4A, MIB1, BEND4, GAPDH, ARID5B, NRIP1, ZNF608, NUB1, AHSA1, FOXN3, PRNP, TSHZ1, TBPL1, DNAJB6, DPYSL2, SLCO3A1, TSHZ3, CSTF3, TFCP2, ARMCX5-GPRASP2, CAB39, CRACD, MTCH1, YWHAB, VAMP2, HSPA4L, PRKD2, NOP58, CCDC59, DOCK10, AGO3, XPO1, ADGRL3, CALD1, MBOAT7, FMR1, PDZD2, ATP5F1B, UBE2E2, RYBP, ZDHHC11B, PNLDC1, UCHL1, HSPA9, SLC5A3, ZNF483, AP2B1, RERG, PPP2R2C, EFEMP1, PPP3R1, DNM3, DIPK1A, CNTN1, TMC4, RPH3A, EPHA5, C17orf67, CLVS1, ARHGAP5, ECHDC2, UBL3, TAFA5, METTL6, HSPA1B, CADM2, EIF4G3, CRYAB, MARCHF1, TANC2, RBFOX3, ZNF516, TCP1, CHLSN, SNX31, SNX29, GRIA1, NRG1, GLRA3, SRCIN1, PRKN, AP5M1, KCNQ2, ZEB2, PRLR, SPATS2L, FXR1, OSBPL1A, AMPH, INVS, SAMTOR, ARHGAP32, NKAIN3, ADARB2, TMEM131, MORF4L2, HPSE2, OSBPL3, NUFIP2, SNX8, PDS5B, ACTB, ESRRG, SESN3, GABRB3, FKBP4, RAPGEF2, SLC7A5, HSPH1, GABRG1, PURB, KCNJ6, ZNF148, PNMA8A, SV2A, SCN3A, STPG4, LMO7, TFDP2, CMIP, CALM3, SCMH1, EXT1, FBXL14, SEPTIN6, MYRFL, RAB6B, SLC8B1, PGM2L1, NALCN, PRKD1, HNRNPU, PATJ, ATF2, UBE2D3, ATP6V0C, NR2F2, LUC7L, TTC28, TARBP1, DYNC1I1, ZNF706, PTCHD4, FTL, IER5, SLC25A12, GPHRA, MEF2C, IMMP2L, OPA1, KIRREL3, CACYBP, DOP1A, SHISA9, BACE2, DPP6, SERINC5, SERINC1, RIN2, RANGAP1, UBB, GAS7, MAK, CWF19L2, PRELID2, TRANK1, NCOA2, ITGB3BP, HSPB8, TET3, SORBS1, CELF4, ATP8A2, MAPRE2, KAZN, ABLIM2, BID, TRIM26, BACH1, ADCY7, RPS6KA2, KANSL1, MAP2, MBNL1, ITSN2, PAPOLA, JAM3, ANKRD36B, KCNIP4, ST3GAL6, NFAT5, ANKRD12, PRDM2, PNMA2, HSPA6, GPHRB, CMYA5, HTR1E, DENND2A, ATXN10, GRIK1, DHDH, NEK11, SNAP23, CEP164, KIAA0408, TRERF1, DCAF5, C1orf21, LIMK2, CAST, TLE5, NEB, NAP1L3, WDR82, KDM4C, MIF, P4HA2, BNIP3L, STIP1, MOB4, SPATA7, HSP90AB1, SRSF11, CPLANE1, LRRIQ1, ELP4, ABHD18, UBC, BICRAL, SGK1, PIGL, LINC02798, PGK1, AGBL4, SELENOW, NBAS, COPA, HSP90AA1, USF3, USPL1, HSPA1A, KHDRBS1, UBE2F, TPT1, IL6ST, DGKD, DERA, PGAP1, TENT4B, KTN1, SCN8A, ELOVL5, KDM5A, MCU, ADCY2, ACOT7, EIF1AX, TNRC6C, SEZ6L, AHNAK, CDR2, DNAAF9, MICU2, CHORDC1, CASK, KLHL32, HMGB1, NPHP1, CCT4, MTSS1, HSPE1, HNRNPA2B1, MAP2K4, L3MBTL3, ATR, OLFM2, SPPL3, CCPG1, AGAP3, SENP1, AHCTF1, KCNH1, ITPK1, SYN1, SGSM1, MARCHF6, CERS6, BAG3, R3HDM2, GOLIM4, RELCH, ANKRD30BL, TMEM132B, LUZP2, G3BP1, SHROOM3, DNHD1, DCAF7, TSPYL4, PEG10, ABCA10, ADK, ULK4, SNAP25, SEPTIN7, ICA1L, GNAL, ANKRD55, CLU, GDAP1, CCDC81, HSPB1, ABHD3, TNRC6A, WNK2, PRKRIP1, DYNC2H1, ST13, IDS, AOPEP, GOLGA8B, UBE2H, ZNF536, RASGRF2, ATP2C1, IBTK, SLC4A5, FAM228B, TCEAL9, WWOX, CAP2, CYP39A1, MRPS6, TRAPPC9, GPBP1, FERMT3, NKRF, ASIC2, FAIM2, YWHAG, UBASH3B, MAP1A, PID1, HERC4, PLCG2, SPTBN4, TSPYL1, ANKRD26, H2AZ2, GNAS, PTPN6, SNRNP70, GIPC2, NAA50, SUGT1, HGSNAT, SYNPO2, PTGES3, OXR1, HIBCH, DNAJB1, THSD7A, ARHGEF7, SETD5, HSPA4, UPF3A, ANK3, MMP16, CCDC171, GFM2, DNAJA1, CAMK2N1, BACH2, DGKI, SMARCA2, GCNA, PURA, POU2F2, PTPRN2, DNAJA4, NTRK3, CNTNAP5, KLRD1, CYLD, CALM1, MSH4, PKNOX2, NAA16, ANKRD11, IGSF9B

Column: pnas.2300052120.sd13.xlsx-Inh-SST-GeneId
Caption: Dataset S13 (XLSX)  Click here for additional data file
Genes (295): DNM3, OLFM2, GNAL, EPN2, CHST15, CCNG2, IGSF11, PLCH1, TMC4, ANK3, SGSM1, AIG1, ADGRL3, MIB1, WNT2B, GIPC2, DCAF7, CBFA2T2, KTN1, BBX, DIPK2A, BEX3, JUND, AHSA1, GFPT2, NOP58, CHORDC1, TPST2, TBPL1, AGAP3, CERT1, CCSER2, HSPA4L, GALNT13, HSPE1, C17orf67, DYNC2I1, AMOTL1, RNF185, ATP6V0C, PPP2R2C, TLE5, SHISA9, SRP19, PGAP1, HMGB1, MAP2, ABCB1, DHDH, SLC5A3, FAR2, KDM5A, MOB4, SPATS2L, DIPK1A, ADAM32, PHF20L1, PRKCB, QKI, TCP1, ZNF83, HPSE2, MARCHF1, MAPK8, B3GLCT, SPARCL1, HSPA1A, ZDHHC14, ZNF706, ABHD3, ABTB2, ADARB2, MAPRE2, FLT3, SLC4A5, ELOVL5, PHACTR3, PROM1, FBXL14, HSPB1, TAFA2, MEF2C, NKTR, PHF8, HERC2, NLGN4Y, MTSS1, NGRN, GPR75-ASB3, SLC25A12, NCOA2, CWF19L2, KIF26B, TYW3, CACNA1E, MCUB, JAM3, GOLGA8B, MYO6, CDH10, RELCH, SFMBT2, NEK11, MAP1B, TMEM221, PTPRO, SCMH1, MAN2A1, LINC02798, PCM1, PALM2AKAP2, FAM135B, ITGB5, CHIC2, HSPD1, THSD7A, ITPK1, GALNT8, MIA3, ANKRD12, PDXDC1, KIAA1328, APBB2, KIAA1217, ADK, OPCML, USPL1, MRPS6, NKRF, COPA, MOSMO, MCTP1, MYRIP, HERC3, AGFG1, OPA1, SCN3A, SH3GL3, RERE, CNTNAP3B, SCAPER, HNRNPU, PAPOLA, TANC2, SAMTOR, HSPH1, CACYBP, CAP2, CACNA1B, RUFY2, CAB39, HOOK1, DNAJA1, SNAP23, PRRC2C, STIP1, HSP90AB1, PRNP, TMEM132B, AOPEP, FOS, NAA50, PARP8, POLR1C, SEPTIN11, FMR1, DNAJA4, SMAD1, TNRC6A, MIF, STAU2, MAP1A, ANKRD26, VSTM2A, PNPLA7, RAB3B, POU2F2, SESN3, SPOPL, ANKRD30BL, PLCG2, CNTN1, CACNA1A, CMYA5, DGKI, FRMD4A, MRTFA, YWHAG, APP, EXT1, DERA, APOE, PNLDC1, SLC7A5, DNAJB6, KCNJ6, CDH9, ADCY2, GABRB3, MAP2K4, CACNA1D, PTGER3, RBFOX3, HSPA8, SYBU, GRID2, ATP5F1B, RAI1, USF3, SUGT1, TENM4, MORC4, RALY, SEZ6L, PCDH15, ANKRD11, NKAIN3, SEMA6D, SLC38A1, BCL11A, CAMK2N2, BID, FXR1, ANP32A, HUNK, ARL17B, KDM4C, DNHD1, SEPTIN7, HNRNPA2B1, FRAS1, CERS6, TASOR2, UPF3A, TAFA5, SLC44A5, SNAP25, HSP90AA1, MECP2, IDS, DNAJB1, GNB1, TENT4B, PHKB, RPS6KA2, GPBP1, FKBP4, TMEM178A, TARBP1, CAMK2D, UBE2D3, ZNF536, ATP2C1, DOP1A, SLCO3A1, KHDRBS1, HSPA4, PRICKLE2, CCDC81, MYRFL, JAK2, AHCTF1, USP25, ATXN10, PLD5, PPP3R1, ITSN2, CRYAB, BEND4, RYBP, PLEKHA6, HIBCH, ANKRD36B, NUDT4, MRTFB, STK32B, DOCK10, FBXL4, HSPA9, APTX, CHSY3, UBE2F, AHNAK, HSPA6, OSBPL1A, UBC, KCNAB1, UBB, HERC4, TET3, ATP6V1C1, PTGES3, HSPA1B, CCDC59, LIMK2

Column: pnas.2300052120.sd13.xlsx-Inh-PVALB_I-GeneId
Caption: Dataset S13 (XLSX)  Click here for additional data file
Genes (258): PPP2R2C, HPSE2, PLEKHA6, TASOR2, AFF2, CXCL13, PHF14, BRD4, PTPRD, TMEM178A, TET3, SLC38A1, DNAJA1, USF3, PTK7, TRPC5, PTPRO, HERC4, NGRN, GNAS, SAMTOR, ANK3, KIAA0408, CELF4, CAB39, ANP32A, CNTNAP3B, GPN1, GNB1, TMC4, TAFA2, TP53BP1, BMERB1, SEPTIN7, DOP1A, RAI1, MOSMO, GNAO1, CACYBP, SEPTIN11, GPR75-ASB3, MIB1, HSPA1A, OPA1, YWHAB, VPS37B, TMEM132B, OSBPL1A, ANKRD36C, PDS5B, UBE2F, ZMYND8, SORCS1, GRIA1, FXR1, SCN3A, CYP39A1, CAMK2N1, CHORDC1, KLHL25, PLPPR5, SEPTIN6, ASIC2, B3GLCT, ST8SIA5, ANXA11, HNRNPK, FAIM2, ATP6V1C1, SYN3, SLC9A9, ANKRD11, FLT3, NEK11, ITPK1, CACNA1D, NOP58, LIMK2, KANSL1, ELOVL5, PAPOLA, TENT4B, RORA, MAP2K4, KIAA1217, BMS1, POU2F2, SPARCL1, CDK12, ZNF706, SGCD, CAP2, EPB41L1, FAM222A, SMIM12, BID, IQGAP2, KCNQ3, MTCL3, AHNAK, OPCML, DNAJB1, PHF8, ITSN2, SMPD3, RPS6KA2, CELF5, RABGAP1L, SGSM1, TMEM178B, AR, ZDHHC14, HSPD1, GFM2, KTN1, NAA50, DERA, SNAP23, SLC7A5, DNAJA4, HIBCH, FKBP8, SCMH1, CALM1, SYT14, TARBP1, DCLK1, HSPA4, TRA2B, TBPL1, FMR1, STIP1, CNTN1, SESN3, RNF185, DIPK1A, KCNA2, TTC28, PACSIN1, CCNG2, ZCCHC17, MTCH1, RGS5, C17orf67, MOB4, DGKI, SMAD1, C9orf78, MARCHF1, WDR82, SPOPL, GOLGA8B, FAM135B, GPHRB, CCDC81, GABBR2, DTNA, AOPEP, NPHP1, AGAP3, B4GALT5, CERS6, PPP1R42, MAPRE2, UBC, TRIM9, HSPA1B, MYO16, VAMP2, RYBP, HUNK, UBB, CYFIP2, SUGT1, HIVEP3, ARL17B, MEF2C, PGAP1, SNCB, PPP3R1, DCAF7, HMGB1, RERE, HSPA9, CAMKMT, GNAL, MYT1L, MORC4, DENND2A, PNLDC1, NCOA2, GMFG, MAP1A, CRYAB, KIAA1328, TSPYL1, HSP90AA1, PPP3CA, ARMCX5-GPRASP2, HNRNPU, ELMOD1, BAZ2A, SNAP25, PTGES3, CWF19L2, USPL1, CMYA5, YWHAG, FBXL14, BAG3, SLCO3A1, SLC5A3, PURA, KCNJ6, MYO5A, JAM3, TCF20, APP, HSPB1, WDR26, CALM3, RELCH, MAP2, AMPH, TPST2, HSPH1, HSPA4L, TNRC6A, UBE2D3, NXPH2, PLCG2, KDM5A, NRXN1, SLC4A5, CCDC59, SEZ6L, ANKDD1B, AHCTF1, GAPDH, SCUBE2, ATP2C1, DNAJB6, STAT4, SLC44A5, GRIN2B, PRNP, PLEKHA3, RAB6B, RAB3B, DCAF5, AHSA1, PALM2AKAP2, HSP90AB1, LINC02798, HSPA6, ACTR3C, BEND4, KDM4C

Column: pnas.2300052120.sd13.xlsx-Inh-PVALB_II-GeneId
Caption: Dataset S13 (XLSX)  Click here for additional data file
Genes (11): FMR1, ARL17B, ACSL3, MAP2, IDS, GABRB2, YWHAG, MYO16, ARHGAP5, OSBPL1A, VAMP2

Column: pnas.2300052120.sd13.xlsx-Endo-GeneId
Caption: Dataset S13 (XLSX)  Click here for additional data file
Genes (310): NFIA, LRBA, ELOC, WDPCP, TM4SF1, RPL28, ZNF423, RPS28, CCNY, CDKN1A, SUGT1, SELENOW, PRICKLE2, SLCO1A2, TFRC, YBX3, KIAA1671, BABAM2, LRMDA, CGAS, HSPE1, MRTFB, AFF1, UBB, CACYBP, GPCPD1, RHOBTB1, UPF3A, RANGAP1, HIBCH, SASH1, IFI16, ERBIN, PROM1, PTPRB, CGNL1, ZC3HAV1, SLC7A1, FGD5, AGAP1, TNS1, NUFIP2, SPOCK3, STAU2, MLLT3, UNC13B, STIP1, RBFOX2, MX1, ANKRD17, STXBP6, MBD5, STK39, UBE4B, RPLP1, PALM2AKAP2, CWF19L2, FAM168A, ELAPOR2, RPS6KA2, HLF, EXOC4, USP54, LRP8, RBPMS, FAM107B, SPATS2L, IMMT, KCTD8, SLC2A1, ATP10A, HSPA6, DCLK2, HMGB1, ACTN2, MSN, SPOCK2, RPS6KA3, HERC6, APP, MLKL, PNLDC1, TMEM70, PBX1, ZBTB20, ANKRD36, MAFF, SPTBN1, MRTFA, TNFRSF10D, ZNF83, SNAP23, UTRN, OGA, MCL1, WNT2B, NOP58, ARFGEF2, HSPD1, HSPA1A, PCNX1, HGSNAT, ITFG1, CD2AP, LMBRD1, HSP90AA1, GAPDH, CYTH1, LEF1, IFI44L, SBF2, LAMA3, NFASC, ABCG2, PRELID2, RNF169, TJP1, RANBP17, DOCK4, NT5DC1, P4HA1, COP1, AFDN, DNAJB1, TMEM44, BAG3, HSPH1, PLEKHG1, HABP4, NPIPB5, MCTP1, KLHL5, STX8, SLCO2B1, FGD6, ABLIM1, NSD3, MBNL1, ATP11A, FXR1, CALCRL, ST13, TRAPPC9, CHLSN, CEBPD, AOPEP, KTN1, SQSTM1, GIT2, RCOR3, EHBP1, SKI, HSPA8, MLLT10, EPN2, SAV1, MOB4, GIPC2, SNED1, MTSS1, ZNF518A, PGM5, DDX60L, TSHZ1, THSD4, TNFSF10, MIB1, PLSCR1, ASRGL1, ZNF385B, RNF19A, PARD3B, PPP1R15A, PPP3CC, ITIH5, CCNL1, PTGES3, BBS9, PTPRG, PDCD4, SOD2, PPM1H, ICA1, SERINC5, CNTLN, CEMIP2, EML1, DOCK1, ESYT2, ZZZ3, NCALD, ATP5F1B, ANKRD29, MECOM, HEG1, CRIM1, CLIC2, ZFHX3, HNRNPU, HSPB1, FBXW10B, ADK, TPT1, UBE2D3, GATAD1, DNAJB6, SLC12A2, NHLRC2, DNM3, NEK3, SCAPER, CARD8, INTS8, SMYD3, PLSCR2, FOXN3, HSPA4L, DIPK2B, XAF1, ELOVL5, LCLAT1, NIN, EXD3, CPQ, PICALM, LIMS2, SESN3, NPIPB4, SLC7A5, SOCS3, MYO6, BACE2, EEFSEC, TET1, JCAD, DNAJB4, XPR1, CFAP96, OSBPL3, HSP90AB1, KANK1, TBC1D22A, DDX17, HNRNPA2B1, IFI44, SHPRH, LHFPL6, KLF6, DNAJA4, PKD2, RSAD2, PDZD2, CHORDC1, MTUS1, FKBP4, SLC6A6, GAB1, COPA, SNX24, IL3RA, FOSL2, OPHN1, THSD7A, CAMK2D, EP300, EPS15, RBM20, EFR3B, TNRC6A, NKTR, LY96, DNAJA1, PLCG2, EBF1, BCL6, ABHD3, CHIC2, CD59, EIF1, MAML3, NR3C2, SEPTIN7, GSAP, TOP2B, TMEM117, PLPPR4, R3HDM2, MYRIP, SAMD12, RBM26, ATG5, DDHD2, CLASP2, ZNF280D, SLC38A2, APCDD1, SERPINB6, NRIP1, STAT3, CPNE8, NUDT4, SLC38A3, HSPA1B, SGMS1, PRTG, INPP5D, CCSER2, BTNL9, SDCBP, PHKB

Column: pnas.2300052120.sd13.xlsx-Astro_I-GeneId
Caption: Dataset S13 (XLSX)  Click here for additional data file
Genes (1224): TPD52L1, HSPB8, HSPA5, USPL1, TAX1BP1, GIGYF2, SLC6A1, DSEL, FREM2, ARID4B, RAB6B, MAP2K3, BAIAP2, LIMS1, SDCBP, FAM13A, PRDM2, MACROD2, TNS3, TMPRSS9, SMIM20, ARID1A, SH3BGR, BCR, KANK1, SIPA1L1, FARP1, ALDH1L1, SMIM8, SLC27A1, TSPYL2, RORA, FOXO3, ARAP2, DCHS2, HNRNPA2B1, DOCK1, ST13, LRBA, PHYKPL, FOXP1, OAZ1, PLOD1, ATP8A1, CLU, ACTG1, SEMA4B, TSHZ1, SLC1A2, PPP4R2, PHF21B, POLG2, STPG4, SON, RGS6, ACACB, FARS2, TENT4B, CST3, NAA50, MAP4K3, STARD13, ITGAV, ARHGAP31, DGLUCY, SERPINH1, GNAS, PDGFRB, MEIS2, RTN4, FGFR1, ZFP36, IQCB1, NOP58, HSD17B12, FAM107A, HLCS, RYR3, TENM2, MAPK4, HIF3A, BMPER, HSPA4, ERBIN, DNM3, GATAD1, NKIRAS2, MKRN3, RFX7, FGF1, CHLSN, NAA16, SARAF, ERRFI1, SLC25A12, SOX9, EPS8, SAT2, GPBP1L1, BCAT2, AP5M1, NFIA, SAMTOR, GJA1, OGA, GABRG1, GPN1, PDE7A, GRIK4, IZUMO4, XPA, ETV1, CCT4, C2orf72, CREB5, ARNT2, AHCTF1, SRGAP1, HDX, STRIP1, ATP13A3, SLC1A3, LHFPL6, PLCH1, HSPA9, ERBB4, CCDC171, SLC5A3, ENAH, CSNK1E, PLEKHG1, JAKMIP2, ETV6, TCP1, SLC39A14, SNED1, UBAC2, CTDSPL, PRKN, FAXDC2, STIP1, MAPT, PLIN5, SIK2, STON2, LRRN3, WHRN, TUBA1A, APOE, ADGRL3, SNX3, GNAO1, GNA14, NFIB, IRF1, RCAN1, BPTF, ITGB8, YTHDC1, SFXN5, UBE2H, PADI2, CCNH, STK40, CACNA2D3, FTO, GAREM1, HSPE1, NASP, CAMK2G, PLCG2, DHRSX, ZNRF3, CD59, PAICS, BCAR3, TMTC1, ANKRD36B, SGK3, TUBB2B, MBNL2, MED27, ST6GALNAC6, MYO10, RIC3, OSBPL1A, ATP6V1C1, DIPK2A, BIRC3, BANP, DIPK1A, UPF3A, BCL6, ARID5B, EGLN3, CD44, CDH4, ACSS1, HSPB1, INVS, NUCB1, DENND4C, CD38, OPA1, NRIP1, SMS, KLF12, NKTR, PSAP, SLAIN1, HSPA1A, LUC7L3, MAIP1, AQP4, FHOD3, DOCK5, NUDC, COMMD10, DDR2, CDH10, ATE1, KITLG, FOSL1, IPO7, HSD17B7, NKRF, EXOC4, CAST, MCL1, RNF43, FTL, TSC22D1, HAPSTR1, CACNA1A, NSD1, MICALL2, P2RY14, UNC5D, TEAD1, FUS, ALCAM, FTH1, UBE3C, DHDH, HOMER1, PON2, NCOR2, ACADVL, MAP7D2, CA13, DAPK1, ASH1L, HSP90AB1, ITGB1, CTIF, DERA, NBEAL1, KLRD1, CABLES1, TEP1, TIMM23B, SPIN1, UBE4B, SLC6A11, PABPC1, UBR1, PABPN1, RERG, PIP4K2A, WNT5B, SCAPER, ABCA1, SRGAP3, PDZRN3, ATF3, RNPC3, AP4B1, ZNF248, IRF2BP2, MAGI1, TPCN1, TEX2, ADHFE1, CACHD1, CYLD, RHBDL3, MAFF, MRTFA, CALM2, CEP112, CERS6, B3GLCT, RYK, IRAG1, ACTR3B, EMID1, ROBO1, GNAL, SYAP1, PAN3, ABTB2, ZNF280D, ADAM9, FRMD4A, RPAP2, NEB, UBE2D3, HBEGF, PHLDA1, MAP4K5, AKAP7, SLC44A3, JUNB, TRA2B, GATM, GPR173, HNRNPC, KANSL1, ACOT11, SOBP, BBS5, VIM, RNF169, CROCC, PGCKA1, AKAP10, RERE, DOP1A, OVCH1, SLC4A1AP, ENO1, CRYAB, SLC2A12, CHPT1, CTNNB1, GRIA4, CEP85L, EPB41L4A, IDH1, CRADD, HIPK1, YWHAG, CEBPD, POU6F2, SLC35D4, EIF5, TOX, DOK5, LCOR, KLHL25, FBXO30, COPA, SMURF2, CWF19L2, PIBF1, RANGAP1, SENP7, TDRD3, PSME4, RELCH, NFYC, CXCL2, BID, GIPC2, CDHR3, EMX2, LPAR1, PPIP5K2, FBXL14, PRKRIP1, LRRTM2, CSGALNACT1, GLI2, IL6ST, DIP2B, TBC1D23, EIF1AX, FAT1, DNAJA1, OSBPL9, ESRRG, TNC, SYNM, ABCD2, EPN2, SCARB2, CLASP2, LUZP1, ACSS3, FKBP5, CCSER2, FADS2, ARB2A, AOPEP, RELB, ERI3, DNAAF9, CTNNA2, ADAM17, RBAK-RBAKDN, UBE2W, PMVK, ZFPM2, PCBP1, ROCK2, CD83, WDR73, SQSTM1, CDH20, EFR3B, SRRM1, PRKD1, ANKRD36C, TET1, PLD5, PI4K2B, NCKAP5, ARHGEF10, FNDC3B, NUDT9, DNER, POU2F1, EXOC6B, DEDD2, PTPA, SPRY2, PTPN22, NCOA1, UMAD1, DGKD, TPT1, MRPS6, JAKMIP1, APC, SFXN4, MKNK2, EML6, RALGAPA1, DNAJC7, COLEC12, SRRM2, ARL8B, CCDC138, TENT5A, AGL, FOSB, CFAP96, ITSN2, TIPARP, TOB1, AK3, TMEM135, UAP1, FBXO32, ZSCAN5A, GRAMD1B, SMAD1, TBC1D5, CAMKMT, HDLBP, RGS16, KMT5B, LARGE1, SORBS1, JUND, MYH9, DLC1, DGKG, EHMT1, PEAK1, RNF111, GRAMD2B, PGAP1, CPQ, RAB21, SPTAN1, PLOD2, JUN, ZNF83, MAX, KNDC1, GRIA2, CCN1, PRLR, GLI3, PEBP1, GPR75-ASB3, LYN, NOCT, KDM5A, RIN2, HEPN1, SALL3, EMP1, LYPD6, UQCRC2, ATP2B2, PGK1, RBM28, PCM1, ZNF98, PDCD6IP, HNRNPU, BACE2, ZEB2, SLC7A11, ZNF518A, PRPF38A, AKAP8L, SCG2, PLEKHA6, CEP192, TLN2, ARL15, WWOX, PARG, CREM, CIP2A, IL1R1, C2CD5, NAV2, TFDP2, TLR4, NEO1, U2SURP, PAQR8, BTAF1, WWC1, MYO1E, SPRED1, GPM6A, PTN, ACYP2, TNFAIP6, HELB, CRIM1, MERTK, PDE3B, TANC2, IER5, CA2, ZFAND2A, CCNL1, SESN3, PDE4D, SCN11A, TSC22D2, PPARA, GALNT2, ANKDD1A, NUDT4, PEG10, CUL5, CYP46A1, ZNF532, ERC1, USP6NL, DYNC2H1, GPATCH8, FCHSD2, DOCK4, SESN2, PLXDC2, NR4A3, SSBP2, NCEH1, UBC, CHD1, PARP6, DYNC2I1, ZNF24, CLK1, ATXN10, ENTPD1, CTH, ARID4A, NLGN4Y, FN1, MLLT10, HSPD1, DNAJB4, GRIN2C, HLTF, PALLD, MXD1, DYRK3, FSTL5, TBC1D1, CHD6, PPP6R2, SELENOF, CEBPB, BABAM2, GPT2, AGT, KIAA0319L, MBOAT7, YWHAQ, PCGF5, BCKDHB, PNRC1, HBP1, EEF1G, MEST, NFAT5, FAS, KIAA1328, DPH6, FNBP4, BAG3, UNC79, TRIB1, ARSJ, CRPPA, TRPC1, NUFIP2, ADCY8, SLC20A2, OAT, FAM171B, APTX, TYW3, PLCG1, ETNK1, ARHGEF3, SPRED2, EZR, PDXK, DAAM2, ATP5F1B, PEX2, DNTTIP2, LGI1, IMMP2L, CAMK4, RNF213, SAMD4A, EPHB1, SPON1, RSRP1, LRRFIP2, CCND2, RDX, LCA5, ZBTB11, FXR1, CNTN1, TASOR2, PPP1R9A, UFSP2, CHD2, GAPDH, SCUBE2, CERT1, ARL17B, KAT2B, TNRC6B, CSTPP1, BCL2L14, TCIM, FERMT2, LRRC23, RNF130, WDR70, ZFAND3, DNAJC1, C2orf69, GON4L, FAF1, KTN1, ARMC2, CDKL1, PAPOLA, FOSL2, MYORG, MOB4, KLHL32, PNN, CTXND1, ADCY2, CFAP70, RPS27, ENTREP1, LAMC1, HAP1, TSPYL4, NRG2, FBXL7, DNAJB6, ACSBG1, RNF38, DPP10, LSMEM1, CCS, GBE1, ACTRT3, SOX4, GLG1, TPST1, PEA15, RPS6KA3, ZNF331, TMA7, ITFG1, ZFAND5, WTAP, DNAJB1, HERC4, ABI1, TEX14, ZBTB21, DNMT3A, MPHOSPH8, HERC2, CIRBP, BCAS3, NCAM1, RAPGEF2, STK33, DDAH1, RGMA, PPP2CA, HOPX, CRB1, KHDRBS3, FNIP1, PTPN4, MTM1, UBB, F3, HIVEP2, TMEM132C, CSRNP1, STX8, TULP2, PPP1R15A, DDX46, SDK2, GCLM, TESK2, IFRD1, SPTBN1, TAF15, VWA8, DIP2C, NRBP2, PHKB, VTI1A, PRDM16, SIK3, ELOVL6, RASSF8, ARHGAP5, PM20D2, OTUD7A, SLC3A2, IRAK1BP1, LUZP2, MMD2, RANBP3L, KDM6B, MICU2, PCNX1, HSPA1B, SREBF2, FBXL17, PRKAR2B, MT3, RBKS, ETNPPL, NAV1, ANO6, RBM33, EPAS1, USF3, LDLR, MARCHF5, SLC4A4, USP38, LRCH1, IRS2, TAFA5, FOXN3, ZNF516, ANKFN1, MED12L, CPED1, ANKUB1, TARS1, FKBP4, CCDC6, ACSBG2, MINK1, DECR1, UGGT2, HSPA6, SLC39A11, CCDC88A, BICC1, FGGY, NTM, GOLGA8B, RGS7, MOK, ALDH1A1, CDH11, HSPA4L, HEATR5A, SHOC1, CARMIL1, DMGDH, IARS1, PPP2R3A, TAFA1, MID1, ZNF423, TMEM165, SCARA3, FRMD5, HERC1, PNPLA8, KIAA1755, CBR4, GEM, ZHX3, ECHDC2, NFKB2, NSD3, PTK2, KAT6B, NR4A2, ZFP36L1, LRRC4C, EIF1, TUBA4A, TACC3, PHF10, B4GALT5, ITPR1, GOLGB1, SGMS1, BMPR1B, CLIC4, RNF217, ARHGAP24, APP, PDE5A, NHSL1, P4HA1, KCNIP1, PER3, SFXN1, GRAMD1C, PBX1, HUNK, ARGLU1, R3HDM1, PCDH7, ADD1, DUSP1, LRP2BP, PPP2R2C, CLIP1, NRXN1, FAM168A, ATRN, TMOD3, PLSCR4, ZEB1, LRRC3B, PRNP, ARRDC3, SLC7A5, AFDN, CLYBL, BCL2, CCT5, DNAJA4, PPP1R15B, AHSA1, CHD9, TYW1, MARCHF1, HDAC8, TECPR2, SYNE1, ALG14, CRY1, ST7, CAMK2D, RRAD, NTRK3, TAF4B, AHCYL1, ARMH4, AKT3, RPRD2, GFPT2, TTC17, SOD1, ANKRD26, NFKBIA, MFHAS1, MARCHF3, LRRC7, TBL1X, SPOP, STAT3, PIK3C2A, GPHRB, PPP2CB, PHC2, FEM1C, TMEM123, SCGB2B2, MAGI2, PCDH17, PPP3CA, TRIO, CACYBP, NR4A1, LGI4, LGR6, SCMH1, JMJD1C, KIAA0930, WDR48, PSD2, DGKB, EXOC5, ACACA, EFR3A, PHKA1, SELENOW, PTPRA, ITPKB, NDUFV1, ZRANB2, ADAM32, DNAJB2, MAP4K4, HGF, TECR, LHFPL2, ACSL3, PTGES3, SHPRH, CALU, BIRC2, ZFYVE16, TBCK, FASTKD1, CYTH1, ALDH7A1, FANK1, GCNA, CAMK2B, ST3GAL1, RBM23, SCFD2, ACTB, KANSL1L, VPS45, EGR1, OXR1, SEC24A, P4HA2, GOLGA1, HRH1, ZFHX2, PIK3R3, PNLDC1, SPATA6, PTPRM, MARCHF6, CEP350, RPS6KA2, ELOVL5, TP53BP2, GPBP1, HERC3, PPP2R2B, UBAP1, RUVBL2, PRXL2A, DMD, AIG1, WSB1, PAMR1, GARNL3, MAPK8, DUSP16, GPHN, KIAA0319, HS3ST3A1, RASSF10, FOS, GPSM2, ARIH1, GABRB1, NR3C2, AKAP13, ARL5A, POU2F2, ANTXR1, LRP1B, HMGN3, CLEC16A, KIAA1671, RGS2, ITPRID2, PLPP1, PHACTR3, PARD3B, SEPTIN9, CHORDC1, GRID1, BRINP3, IRAK2, TAPT1, PWWP3A, HPSE2, TUT4, HSPA8, SERPINE2, PDE10A, SIPA1L2, CEMIP2, NBPF26, SPOCK1, FERMT3, EEF1A1, PPFIA1, SYT17, SEPTIN11, MBD5, RND3, CSNK1A1, CELF1, CC2D2A, LONRF3, PLA2G4C, PAPLN, MORF4L2, RDH10, TFRC, HSP90AA1, MIB1, GADD45B, ABHD3, DCAF5, BICD1, AKAP6, SNX31, TRAPPC9, KCNMA1, TRPM3, RYBP, RBFOX2, TPP1, SUMF1, DENND1A, ELL2, BBS2, SNAP23, C17orf67, MPPED2, RASSF4, CPEB4, SDCCAG8, MTCH1, EPC1, SGMS2, PCDH10, ZNF827, PCSK5, PPP1R3C, SMC5, MAPK1IP1L, ANKRD37, SEPTIN7, AZIN1, IL17RB, MGAT5, NKAIN3, SNX29, PPFIA2, LATS2, NKAIN4, STOX1, TMEM132B, APBA2, WASF3, ACAP2, STK24, DCAF10, TSPAN5, RHPN2, YAP1, EPS15, CHCHD3, DGKZ, USP3, SNRNP70, SLC25A48, NPAS3, SGCD, LCNL1, EIF4E, TMED8, RAP1B, SLC38A2, DENND5A, MRTFB, MCU, MRPL18, SRSF5, HIPK2, NFIL3, AGAP1, AMOTL2, KCTD7, MAP3K8, RNF122, STXBP6, QKI, LDLRAD3, CNN3, PDLIM5, NDRG2, OSBPL11, PNP, FBXO11, NRP1, ANXA5, ZNF862, TWSG1, SPSB1, NFKB1, GLIS3, TTC28, MAP2K5, RHOJ, GLS, HSPA1L, CCT6A, MTSS2, LAMP2, HSPH1, ALDOC, ZFAND6, LARP4, ASAP1, MAK, DST, HMGB1, SEC14L1, GPAM, RGN, UST, RGL1, CAPS2, TRAPPC12, ADAMTS9, AP1G1, CCDC121, SOD2, FAM171A1, AUTS2, EFNB2, INTS10, MAN2A1, VPS13C, CTC1, H3-3B, RALGPS1, SUCLG2, TRAF3, LDLRAD4, ATP2C1, ATP11A, GNPTAB, AP1AR, TMEM164, RNF10, MVB12B, CTNNAL1, FNDC3A, HIBCH, ADAMTS17, ENOX1, TRIM69, KCNQ3, NAMPT, PPP3R1, GNG12, TMEM108, FGF2, BOD1L1, ZNF10, GRM3, MYO9A, PDE9A, ZNF292, CAPZA1, OSBPL3, LARP1, CPEB2, FMR1, RANBP2, OAF, XYLT1, TMOD2, NALF1, TCEAL9, WDPCP, ERCC1, SLC7A2, SEL1L3, SPTSSA, CAP2, SIX4, CRLF3, TRIM26
